Paper: PMC10854367
Source: Rummagene, which extracts columns of genes from supplementary tables. Genes are given as human symbols even where the study used another organism, and not in the table's order.

Column: KVIR_A_2303853_SM1970.docx-1-Gene_Name
Genes (14): IL16, PSEN1, CXCL5, APP, BACE1, CCL5, CXCL1, CXCL3, STAT1, STAT2, CXCL8, STAT3, IL6, GAPDH
